Paper: PMC8298514 (part 3 of 8)
Source: Rummagene, which extracts columns of genes from supplementary tables. Genes are given as human symbols even where the study used another organism, and not in the table's order.

Column: 41467_2021_24813_MOESM5_ESM.xlsx-LNC_vs_EC_gain_enhancer-SYMBOL
Caption: altered cis-regulatory elements; meanwhile, differentially expressed genes (DEGs) were identified with DESeq2 (Supplementary Fig. **3**)  Supplementary Data 3
Genes (1704): A4GNT, AAK1, ABCB10, ABCC1, ABCC4, ABCD1, ABCD2, ABLIM1, ABR, ACADVL, ACER3, ACHE, ACKR3, ACMSD, ACSL6, ACSM1, ACSM6, ACTL9, ACTN4, ACTRT2, ACYP2, ADA, ADAM10, ADAM19, ADAM8, ADAMTS17, ADAMTS2, ADAP1, ADARB2, ADCY5, ADCY7, ADCY9, ADD3, ADGRD1, ADGRE5, ADGRF5, ADGRG1, ADGRG5, ADK, ADO, ADORA3, ADRB2, ADSL, ADSS2, ADTRP, AFAP1, AFF2, AGPAT3, AGR3, AGRP, AIM2, AIMP2, AIP, AKAP11, AKAP13, AKAP17A, AKAP7, AKIRIN2, ALAD, ALDH3A1, ALKAL2, ALLC, ALPP, ANKRD11, ANKRD12, ANKRD33B, ANKRD44, ANKRD46, ANKRD55, ANXA3, ANXA4, ANXA6, AP1B1, AP1S3, APBA2, APBB1, APBB1IP, APBB2, APCDD1, APOBEC1, APOBEC3G, APOD, APOH, APPL2, ARAF, ARAP1, ARF6, ARFGEF1, ARHGAP17, ARHGAP24, ARHGAP25, ARHGAP35, ARHGAP39, ARHGAP9, ARHGEF3, ARID1B, ARID3A, ARID5B, ARL11, ARL14EP, ARL4C, ARMH3, ARNT2, ASAP2, ASB2, ASMTL, ASNSD1, ASPG, ASS1, ASXL2, ATF7IP, ATF7IP2, ATG101, ATG14, ATOSA, ATP13A4, ATP23, ATP2A2, ATP2B2, ATP2B4, ATP6V0D1, ATP6V0E2, ATP6V1G3, ATP8B2, ATXN1L, AUNIP, AXIN1, B3GALT2, B3GNT3, B4GALT4, B4GALT5, BACH1, BACH2, BANP, BARX2, BAZ1A, BCAS4, BCL11B, BCL2, BCL2L14, BCL3, BCL6, BCLAF1, BCOR, BCR, BDKRB2, BEGAIN, BEND3, BHLHE41, BICD2, BICRAL, BIK, BLK, BLNK, BMP15, BMP2K, BOD1, BRD1, BRPF3, BTBD9, BTG1, BTNL3, C11orf24, C11orf86, C12orf42, C14orf180, C19orf44, C1GALT1, C1GALT1C1, C1QTNF6, C2CD4B, C2orf76, C5orf15, C9orf152, CA1, CA6, CABIN1, CACNA1A, CACNA1E, CACNA1I, CACNA2D2, CACNG3, CACNG5, CALM1, CAMTA1, CAPN12, CAPZB, CARD11, CARD19, CASP3, CASP6, CASP8, CASS4, CASTOR1, CAV2, CBFA2T3, CBLB, CBX7, CCDC167, CCDC32, CCDC34, CCDC57, CCDC69, CCDC81, CCDC88C, CCK, CCL20, CCL21, CCL4, CCN2, CCNE1, CCNG2, CCR6, CCR7, CCSER2, CD160, CD2, CD22, CD226, CD244, CD247, CD27, CD28, CD300LF, CD3E, CD40LG, CD44, CD47, CD5, CD6, CD69, CD70, CD72, CD74, CD79B, CD80, CD82, CD83, CD84, CD8A, CD93, CDC42BPA, CDC42BPB, CDC42EP4, CDC42SE2, CDCA7L, CDH13, CDH17, CDHR3, CDK11B, CDK18, CDK5R1, CDKN1A, CDON, CDR2, CEACAM18, CEACAM3, CEBPA, CEBPD, CEL, CEMIP2, CEP128, CEP85L, CERS4, CFAP126, CFD, CHD9, CHFR, CHLSN, CHMP4B, CHRNA9, CHST2, CHST7, CHST9, CHSY1, CIITA, CITED4, CLASP1, CLCN7, CLDN23, CLEC16A, CLEC17A, CLEC2D, CLIC4, CLIC5, CLMB, CLNK, CLSTN1, CLTB, CLTCL1, CLXN, CLYBL, CMAS, CMBL, CMIP, CMTM6, CMTM7, CMTM8, CNIH3, CNOT6L, CNR2, CNTNAP2, COA1, COA6, COG1, COG2, COL18A1, COL21A1, COL4A1, COMMD1, COMMD9, COMT, COPS8, COQ2, COQ8A, CORO2A, COX7A2L, CP, CPA6, CPEB4, CPLANE2, CPNE2, CPNE5, CPOX, CPT1A, CPXM1, CR2, CRABP1, CRACDL, CRLF3, CRTAM, CRTC3, CRYBB3, CRYBG1, CRYGS, CSF2, CSF2RB, CSGALNACT1, CSK, CSNK2A3, CSRP1, CSTPP1, CTAGE1, CTCF, CTCFL, CTDP1, CTDSP2, CTIF, CUL3, CUX2, CX3CL1, CX3CR1, CXCL17, CXCR3, CXCR4, CXCR5, CXXC5, CXorf58, CYB5B, CYCS, CYFIP2, CYLD, CYP11A1, CYP4B1, CYP4F11, CYRIA, CYSLTR1, CYSTM1, CYTH1, CYTIP, CYTL1, DAGLB, DAPL1, DAW1, DCAF11, DDIAS, DDX1, DDX28, DDX47, DEFB136, DENND1A, DENND2D, DENND4A, DEPTOR, DERL1, DGCR6L, DGCR8, DGKH, DHRS12, DHX34, DIAPH1, DIDO1, DIP2A, DIP2C, DIPK1A, DLD, DLG5, DMAC1, DMXL1, DNAAF2, DNAAF5, DNAJB5, DNAJB6, DNAJC12, DNAJC5B, DNASE1, DNTT, DOC2B, DOCK11, DOCK3, DOCK5, DOCK9, DOLPP1, DPF1, DPT, DRD5, DSEL, DTNB, DTX1, DTX2, DUSP12, DUSP16, DUSP19, DUSP22, DUSP8, DUXA, DYRK3, DZANK1, EBF1, EBF4, ECHDC3, EDAR, EDARADD, EDDM3A, EDEM3, EDN1, EDN2, EDN3, EEA1, EFCC1, EFHC1, EGFL7, EGFR, EGR2, EGR3, EHBP1, EHD3, EHF, EHMT1, EID2, ELF1, ELFN1, ELK3, ELK4, ELL, ELMO1, ELMO2, ELOA, EMD, EMID1, EML4, EML6, ENPP6, EOMES, EP400, EPCAM, EPS15L1, EPSTI1, ERAP1, ERN1, ESPNL, ESR1, ETS1, ETV3, ETV4, ETV6, EVL, EXOC2, EXOC6B, EXTL3, F3, FAF1, FAHD1, FAM107B, FAM110C, FAM111B, FAM117A, FAM117B, FAM167A, FAM177B, FAM187B, FAM20C, FAM3C, FAM50B, FAM53B, FAM76B, FAM90A1, FAM9C, FBH1, FBLN5, FBLN7, FBRSL1, FBXL12, FBXO10, FBXO31, FBXW10, FBXW11, FBXW7, FCER2, FCGBP, FCRL3, FETUB, FFAR3, FIG4, FIGNL1, FKBP5, FLNB, FLT4, FN1, FNBP1, FNDC3B, FOS, FOXC1, FOXD2, FOXJ1, FOXK2, FOXN2, FOXO1, FOXP1, FOXP3, FOXP4, FRMD1, FRMD4A, FRS2, FRS3, FSHR, FTH1, FTO, FUT8, FXYD3, FXYD4, FYB1, FYCO1, FYN, FZD5, GABRR2, GADL1, GALC, GALM, GALNT2, GALNTL5, GANAB, GAPT, GARIN3, GASK1A, GATA3, GATA6, GCLC, GCM1, GCNT4, GCSAM, GDF10, GDI2, GDPD5, GFOD1, GGA2, GGNBP2, GIMAP2, GIMAP4, GIMAP5, GIMAP7, GJB4, GLI2, GLRA1, GM2A, GMDS, GMPR, GNA11, GNA13, GNAZ, GNG7, GNS, GOLGA8O, GPA33, GPC1, GPD1L, GPER1, GPR12, GPR146, GPR15LG, GPR171, GPR174, GPR183, GPR3, GPR37L1, GPR45, GPR61, GPR82, GPR88, GPRC5B, GPRIN2, GPRIN3, GPT2, GPX2, GRAMD2B, GRAMD4, GREB1, GRHPR, GRID2, GRK5, GRM4, GSAP, GSG1L, GSR, GSTA1, GTF2I, GUCD1, GZMA, H3-5, H6PD, HAS3, HBS1L, HCRTR1, HEG1, HELQ, HELZ, HERC1, HERC2, HERPUD2, HEXB, HHLA2, HIP1R, HIPK2, HIRA, HIVEP2, HIVEP3, HK1, HKDC1, HLA-DOA, HLA-DQA1, HLA-DQB1, HLA-DRB1, HLA-DRB5, HLX, HMGB1, HNRNPLL, HORMAD2, HOXB3, HPCAL1, HPCAL4, HPS1, HRH2, HS3ST3A1, HS6ST1, HSD17B1, HSDL2, HSF5, HSPA4, HSPG2, HTRA3, HTRA4, HVCN1, HYCC1, ICA1, ICA1L, ICAM1, ICAM2, IER5, IER5L, IFNK, IFNL3, IGF1, IGFBP3, IGFBP4, IGSF21, IGSF3, IGSF6, IGSF9, IKBKE, IKZF1, IKZF3, IL10, IL12A, IL17REL, IL21, IL21R, IL22RA2, IL2RA, IL4R, IL6, IL6R, ILRUN, IMPA2, INPP4A, INPP4B, INPP5D, INPP5F, INSIG2, INSR, INTS2, IPPK, IQCJ-SCHIP1, IQGAP2, IQSEC1, IRAG2, IRF1, IRF2, IRF4, IRF5, IRF8, IRS2, ISCU, ISG20, ITGA1, ITGA4, ITGA5, ITGAE, ITGB1, ITGB3, ITGB5, ITK, ITPKA, ITPKB, ITPR1, ITPR3, ITPRIPL2, ITSN1, IYD, IZUMO2, JAG1, JAK1, JAKMIP1, JAML, JARID2, JDP2, JMJD1C, JUP, KALRN, KANK1, KANK4, KARS1, KAT2B, KAT7, KATNAL1, KBTBD8, KCNA6, KCNAB1, KCNG1, KCNH8, KCNJ12, KCNJ16, KCNK12, KCNMA1, KCNMB1, KCNN3, KCTD17, KDM8, KDR, KIAA0040, KIAA0319L, KIAA0513, KIAA0753, KIAA1217, KIAA1671, KIAA2012, KIF26B, KIF2A, KIF3B, KIF5C, KIRREL1, KITLG, KLF12, KLF13, KLF15, KLF2, KLF3, KLF6, KLF9, KLHDC4, KLHL14, KLHL18, KLHL29, KLHL3, KLHL36, KLHL6, KMT2C, KRAS, KRT13, KRT32, KRT73, KRTAP10-8, KRTAP5-11, KSR1, LAG3, LAIR1, LAMC3, LARGE1, LAT, LBH, LBR, LDHAL6B, LDHB, LDLRAP1, LEFTY1, LGALS7, LGALS9C, LGR6, LHFPL1, LHFPL2, LHPP, LILRB1, LIMCH1, LIMD2, LIMS1, LIN9, LINGO3, LIPC, LMBRD1, LMOD2, LOXHD1, LPAR3, LPIN2, LPP, LRBA, LRCOL1, LRP8, LRRC31, LRRC34, LRRC56, LRRC75A, LRRIQ4, LRRK1, LSM14B, LTBP2, LTBP3, LUC7L, LY9, LYPD6B, LYRM7, LYZL2, LZTS1, M6PR, MAB21L4, MACF1, MACO1, MAD1L1, MAF, MAFB, MAML3, MAN2B1, MANEA, MAP2K2, MAP3K1, MAP3K14, MAP3K4, MAP3K5, MAP3K8, MAP4, MAP4K4, MAPK13, MAPKAPK2, MAPRE2, MARF1, MASP1, MAST3, MATK, MBNL1, MBOAT1, MBOAT4, MC5R, MCM3, MCPH1, MDM4, MEAK7, MECOM, MED4, MEF2A, MEF2C, MEIOC, METAP2, MFHAS1, MGAT4A, MGAT5, MIB1, MICAL3, MICALL1, MICOS10, MINK1, MKI67, MKLN1, MLPH, MORC3, MOSPD2, MPEG1, MPG, MPI, MPRIP, MRC2, MRM1, MRPL21, MRPL35, MRPS18A, MRPS23, MSANTD1, MSH6, MSI2, MT1G, MTA3, MTARC1, MTCL1, MTERF1, MTMR2, MTMR7, MTRES1, MTSS1, MTSS2, MUC16, MUC5B, MUTYH, MX2, MYB, MYC, MYCN, MYH7B, MYH9, MYO10, MYO1A, MYO5A, MYO7A, MYO7B, MYOZ2, MYT1L, N4BP3, NATD1, NBPF15, NBPF8, NCALD, NCAPG2, NCCRP1, NCK1, NCK2, NCOR1, NDC80, NDFIP1, NDRG1, NDST1, NDUFC1, NDUFS5, NDUFS6, NEB, NEDD9, NEK6, NEK7, NEMF, NEURL1B, NFASC, NFATC1, NFATC3, NFE2, NFE2L2, NFE2L3, NFIB, NFIX, NFKBIZ, NGEF, NHSL1, NID1, NIN, NINJ1, NINJ2, NKX2-6, NLRC5, NME9, NMT2, NNMT, NOL11, NOL4L, NOS2, NOSIP, NOTCH2, NPAS2, NPFFR1, NPIPB5, NPTX2, NPVF, NR2F2, NR3C1, NR5A2, NRARP, NRN1, NSL1, NSMCE1, NT5C2, NT5C3A, NTRK3, NUDT16L1, NUDT18, NUGGC, NUMB, NUMBL, NUP160, NUPR1, NYX, OASL, OAZ2, OBSCN, OCLN, ODF2L, OMP, OPLAH, OR4D2, OR7A17, OSBPL2, OTOR, OTUD5, OXA1L, OXNAD1, PAAF1, PAG1, PALM2AKAP2, PAQR8, PARD3B, PARD6B, PARP11, PARP15, PARVA, PASK, PATZ1, PAX5, PAX9, PCDH1, PCDH12, PCGF5, PCID2, PCLO, PCMT1, PCNX1, PCSK6, PCYT1A, PDE4A, PDE4B, PDE6A, PDE7A, PDE7B, PDE8A, PDP1, PDPK1, PDPR, PEMT, PER2, PEX26, PEX39, PFDN4, PFKP, PGC, PGS1, PHC3, PHETA1, PHEX, PHF20, PHLDA3, PI4KA, PIAS4, PIEZO1, PIGV, PIK3C2B, PIK3IP1, PIK3R1, PIK3R5, PIM1, PIM3, PIP4K2A, PIP5K1B, PITPNA, PITPNC1, PITPNM2, PITPNM3, PKDCC, PKIG, PKP1, PLB1, PLCG1, PLCG2, PLCH1, PLD1, PLEC, PLEKHA7, PLEKHF1, PLEKHF2, PLEKHG1, PLEKHG5, PLXDC1, PLXND1, PNMA2, PNOC, PNP, PNPLA7, PNPLA8, PNRC1, POC1B, PODXL, POLR2J2, POM121, POMGNT2, POP4, POTEA, POU2AF2, POU2F1, POU2F2, POU5F1B, PPARD, PPARGC1B, PPIAL4A, PPIF, PPM1L, PPM1N, PPP1CB, PPP1R16B, PPP2R1B, PPP2R5C, PRAG1, PRDM2, PRDX5, PREP, PREX1, PRG4, PRKAG2, PRKAR1B, PRKCB, PRKCE, PRKCH, PRKCQ, PRKRIP1, PRL, PRLHR, PRLR, PRM1, PRMT2, PRND, PROX1, PRTFDC1, PSAPL1, PSD2, PSD3, PSMC4, PTAFR, PTBP3, PTGER4, PTGS2, PTH2R, PTK2, PTK2B, PTOV1, PTP4A2, PTP4A3, PTPN2, PTPRC, PTPRF, PTPRJ, PTPRZ1, PTS, PURB, PWWP2B, PXK, PYCR2, PYGM, QTGAL, RAB11FIP2, RAB17, RAB30, RAB31, RAB33A, RAB35, RAB37, RAB4A, RAB5IF, RAB7A, RAC2, RAD51B, RAI1, RALBP1, RANBP3, RANBP9, RAP1A, RAP1GAP, RAPGEF1, RAPH1, RARA, RASA3, RASA4B, RASAL2, RASGEF1B, RASGRF2, RASL11A, RASL12, RASSF10, RASSF3, RASSF5, RB1CC1, RBBP6, RBBP8, RBBP8NL, RBFOX3, RBM19, RCAN2, RDH14, RDX, RELB, RELT, RESF1, RFTN1, RGCC, RGL1, RGMA, RGS6, RGS9, RHBDD1, RHCG, RHOD, RHOH, RHOQ, RHOT1, RHOU, RHPN2, RIF1, RIMBP2, RIN3, RIPOR2, RIPOR3, RMI2, RNF144A, RNF144B, RNF150, RNF157, RNF19A, RNF43, ROPN1B, ROR1, RORA, RPGRIP1, RPL37A, RPL39, RPS6KA2, RPTOR, RRM1, RSPH1, RSPH14, RSPH3, RTF2, RTL6, RTN4IP1, RTN4R, RTP5, RUFY1, RUMY2, RUNX1, RUNX2, RUNX3, RUVBL1, RYBP, RYR1, S100A16, S1PR1, SACK1D, SACM1L, SAE1, SAMHD1, SAR1B, SARDH, SASH1, SATB1, SBK1, SC5D, SCARB1, SCGB1A1, SCGB2B2, SCHIP1, SCIMP, SCML4, SCN4A, SCN8A, SCNN1B, SDHAF3, SDK1, SDK2, SEC31B, SEL1L3, SELL, SELP, SEMA4D, SEMA7A, SEPHS2, SEPTIN6, SEPTIN9, SERF2, SERINC5, SERP2, SESN3, SETBP1, SETD7, SFI1, SFSWAP, SFXN5, SGK1, SGMS1, SGPP1, SGTB, SH2B3, SH2D1A, SH3BP4, SH3KBP1, SH3PXD2A, SH3TC2, SHF, SHISA2, SHISA4, SHISA8, SHLD1, SHQ1, SIDT1, SIGLEC6, SIK1, SIK3, SIN3B, SIPA1L2, SIPA1L3, SIRPA, SIRPG, SKIC8, SKOR1, SLAMF1, SLAMF6, SLAMF7, SLC13A2, SLC14A1, SLC14A2, SLC16A11, SLC16A7, SLC16A9, SLC18A1, SLC1A2, SLC22A15, SLC22A23, SLC25A24, SLC26A9, SLC28A3, SLC29A3, SLC30A5, SLC30A6, SLC34A2, SLC35B1, SLC35D4, SLC35G3, SLC37A1, SLC38A1, SLC38A2, SLC39A10, SLC41A2, SLC45A3, SLC45A4, SLC47A1, SLC4A5, SLC4A8, SLC5A9, SLC60A1, SLC61A1, SLC6A6, SLC7A1, SLC7A8, SLC9A3, SLC9A8, SLC9A9, SLC9C2, SLCO3A1, SLFN5, SMAD6, SMAD7, SMARCB1, SMARCE1, SMCP, SMG6, SMIM11, SMIM14, SMPD3, SMURF1, SMYD3, SNAI3, SNN, SNRK, SNTB1, SNTG2, SNX10, SNX27, SNX29, SNX8, SOAT1, SOCS6, SORBS1, SORL1, SOWAHA, SOX2, SOX8, SOX9, SP100, SPAAR, SPACA9, SPAG4, SPATA13, SPATA21, SPDEF, SPG7, SPIN2A, SPINT2, SPMIP3, SPMIP4, SPMIP7, SPON2, SPRY4, SPTB, SPTSSB, SRD5A3, SREBF1, SREBF2, SRGN, SRM, SRSF10, SRSF5, SSBP3, SSH2, SSUH2, ST3GAL1, ST3GAL5, ST6GAL1, ST6GALNAC3, STAP2, STARD13, STAT4, STC1, STK17B, STK24, STK38, STOM, STON2, STPG4, STT3B, STYX, SUGCT, SULT1A2, SULT1C2, SUN1, SUN5, SUSD1, SV2C, SVOP, SYF2, SYNE3, SYNPO, SYNRG, SYS1, SYT16, SYTL2, TACC2, TAF1B, TAF2, TAF4B, TAGAP, TARBP1, TARP, TAS2R38, TBC1D1, TBC1D16, TBC1D22A, TBC1D2B, TBC1D3C, TBC1D7, TBC1D9, TBCD, TBL1XR1, TBPL1, TBXA2R, TC2N, TCF3, TCF7, TCL1B, TENT5C, TESC, TESPA1, TGFBI, TGFBR2, TGIF1, THADA, THAP4, THBS4, THEM4, THEMIS, THSD4, TIAM1, TIFA, TIGIT, TIMCC, TLE1, TLE3, TLE4, TLR1, TLR5, TM4SF1, TM4SF20, TM4SF4, TM9SF2, TMC5, TMC7, TMCC3, TMEM106B, TMEM121, TMEM125, TMEM131, TMEM131L, TMEM132D, TMEM150B, TMEM163, TMEM169, TMEM204, TMEM229B, TMEM263, TMEM273, TMEM38A, TMEM45B, TMEM86B, TMEM94, TMEM98, TMF1, TMPRSS11E, TMX3, TNFAIP8, TNFRSF13B, TNFRSF19, TNFSF14, TNFSF15, TNFSF18, TNFSF4, TNFSF8, TNP1, TNR, TNRC18, TNRC6A, TNS1, TNS3, TNS4, TOB1, TOMM40, TOP1, TOX2, TP53BP2, TPD52, TPK1, TPO, TPPP3, TPRG1, TPRKB, TRABD2A, TRAF3, TRAF5, TRAK1, TRAM2, TRAPPC10, TRAPPC9, TRAT1, TREH, TRERF1, TRIB1, TRIB2, TRIM29, TRIM8, TRIP12, TRMT10C, TRPA1, TRRAP, TSC22D2, TSC22D3, TSNARE1, TSPAN13, TSPAN2, TSTD2, TTBK1, TTC22, TTC38, TTC7B, TTC9, TTF1, TTI1, TTLL9, TTYH1, TTYH3, TUBB1, TUBB2A, TWIST2, TXK, TXNIP, TXNRD1, UACA, UBALD2, UBASH3B, UBE2E3, UBE2G1, UBE2I, UBQLN2, UCN3, UGT2B28, UNC93B1, UPF2, UPK3A, UQCC4, URI1, USF3, USP12, USP15, USP20, USP24, USP36, USP6NL, USP7, UST, UTRN, UVRAG, UXS1, VANGL2, VAPA, VAV2, VAV3, VCL, VDAC1, VDAC2, VOPP1, VPREB1, VPS37C, VRK1, VSIG1, WASF2, WBP1L, WBP2NL, WDFY2, WDR88, WEE1, WFIKKN1, WIPF1, WIPI2, WNK2, WNT7A, WWC3, WWP2, XCR1, XKRX, XPNPEP1, XPO6, XXYLT1, XYLT1, YIF1B, YPEL1, YWHAG, ZBED2, ZBTB10, ZBTB17, ZBTB18, ZBTB38, ZBTB46, ZBTB7C, ZC3H12D, ZC3H13, ZC3H18, ZC3H3, ZC3H7A, ZC3HAV1, ZC4H2, ZCCHC18, ZCWPW1, ZDHHC14, ZDHHC21, ZFP36L1, ZFP64, ZFPM1, ZHX2, ZIC2, ZMIZ1, ZMIZ2, ZNF154, ZNF157, ZNF208, ZNF280B, ZNF365, ZNF395, ZNF397, ZNF414, ZNF43, ZNF563, ZNF621, ZNF648, ZNF703, ZNF764, ZNF791, ZNF80, ZNF831, ZNF853, ZNF860, ZSCAN2

Column: 41467_2021_24813_MOESM5_ESM.xlsx-LNC_vs_EC_loss_enhancer-SYMBOL
Caption: altered cis-regulatory elements; meanwhile, differentially expressed genes (DEGs) were identified with DESeq2 (Supplementary Fig. **3**)  Supplementary Data 3
Genes (1607): A2M, A4GALT, ABCA4, ABCB10, ABCB8, ABCC2, ABCC4, ABHD2, ABHD6, ABI1, ABLIM1, ABLIM3, ABRA, ABTB2, ACHE, ACOD1, ACOT11, ACOT7, ACOX2, ACSL3, ACSS2, ACTBL2, ACTL7B, ACTN1, ACTR3, ACTR3B, ADAMTS15, ADAMTS2, ADAMTS3, ADAMTSL2, ADAR, ADGRL2, ADRA2B, AEBP2, AFAP1L1, AFDN, AFF1, AFF3, AGA, AGAP1, AGBL4, AGPAT4, AGPS, AHDC1, AHR, AHRR, AHSP, AIM2, AKIRIN2, ALDH1A3, ALDH8A1, ALG10, ALOXE3, ALPL, ALX1, AMFR, AMN1, AMOTL1, AMOTL2, ANGPTL2, ANK2, ANKEF1, ANKRD18B, ANKRD2, ANKRD33, ANKRD55, ANKS1B, ANKS6, ANO5, ANXA1, ANXA4, ANXA8, AOPEP, APBB1IP, APCDD1, APEH, APIP, APMAP, AQP1, AQP3, AQP9, ARAF, ARFGEF1, ARGLU1, ARHGAP12, ARHGAP15, ARHGAP21, ARHGAP27, ARHGEF10L, ARHGEF16, ARHGEF17, ARHGEF18, ARHGEF37, ARHGEF4, ARID5B, ARK2C, ARL4C, ARL5B, ARL8B, ARSB, ARVCF, ASIC4, ASTN2, ATF6, ATG16L1, ATG16L2, ATG7, ATL2, ATP1B1, ATP6V1C2, ATP8B1, ATXN2L, AURKB, AUTS2, B2M, B3GNT5, B3GNT7, BACE2, BAG3, BAHD1, BAIAP2L1, BANF2, BANP, BARHL2, BARX1, BBC3, BCAR3, BCAS3, BCAS4, BCAT1, BCKDHA, BCL11A, BCL11B, BCL2A1, BCL2L10, BCL9, BCOR, BDH2, BDKRB1, BDKRB2, BDNF, BEGAIN, BFSP1, BGN, BICC1, BICDL1, BICDL2, BIN1, BIRC7, BMAL1, BMP2, BMP6, BMPER, BNC2, BORCS5, BPGM, BPIFA2, BPIFB4, BRI3, BTBD16, BZW1, C12orf75, C1orf21, C22orf31, C2orf76, C7orf25, C9, C9orf57, CA12, CACNA2D1, CACTIN, CALCOCO1, CALD1, CALM2, CALML5, CAMK2A, CAMK2B, CAMK2N1, CAMTA1, CAPN13, CAPZA2, CAPZB, CARD10, CARD18, CASP12, CAST, CAVIN1, CBFA2T2, CBLB, CBX5, CCDC102B, CCDC12, CCDC170, CCDC188, CCDC3, CCDC33, CCDC7, CCDC71L, CCDC8, CCDC87, CCL17, CCL26, CCNG2, CCNJL, CCNK, CCNY, CCR3, CCZ1B, CD160, CD1B, CD2, CD36, CD38, CD46, CD93, CDC14B, CDC14C, CDC42EP1, CDC42EP2, CDCP1, CDH18, CDH22, CDH4, CDH5, CDK5RAP2, CDKAL1, CDKL3, CDKN2AIP, CDT1, CDX2, CELF4, CEP128, CEP162, CFAP144, CFC1, CHGA, CHKA, CHRNB4, CHST9, CHSY1, CIMIP1, CIPC, CIT, CITED4, CKM, CLCA4, CLDN14, CLEC19A, CLEC3B, CLIC5, CLIC6, CLIP2, CLMN, CLMP, CLNK, CLPB, CLSTN1, CMIP, CMTM3, CMTM6, CMTR1, CNDP1, CNIH1, CNOT11, CNTNAP5, COA6, COBLL1, COL12A1, COL16A1, COL1A1, COL24A1, COL27A1, COL2A1, COL4A2, COL6A1, COL6A2, COL6A3, COMMD1, COP1, COPS8, CPA1, CPA5, CPEB3, CPEB4, CPNE5, CPSF4L, CPT1A, CPT2, CPXM2, CREB5, CRHBP, CRISPLD2, CRPPA, CRTAM, CRYAA, CSF2RB, CSGALNACT1, CSMD1, CSNK1A1, CSNK1G1, CSRP1, CST7, CSTB, CTIF, CTRC, CTSB, CTSO, CUL2, CUTC, CUX1, CXADR, CXCL10, CXCL13, CXCL2, CXCL6, CXCL8, CXCR2, CXCR4, CXXC4, CYB5B, CYP26B1, CYP2S1, DAB2, DARS1, DAW1, DCAKD, DCANP1, DCHS1, DCTD, DDR2, DDX3X, DDX60, DEAF1, DEFB108B, DENND1A, DENND2A, DENND2B, DENND4A, DEPDC5, DGCR2, DGKB, DGKI, DHX15, DICER1, DIP2B, DIP2C, DLEC1, DMRTB1, DMXL2, DNAH5, DNAH6, DNAJB1, DNAJB12, DNAJB6, DNAJC12, DNER, DNM3, DNMBP, DOC2B, DOCK1, DOCK2, DOCK4, DOCK5, DOCK7, DOCK8, DOCK9, DOP1B, DPF1, DPF3, DRAM1, DSE, DSEL, DSP, DST, DTNBP1, DTX1, DUOX2, DUSP10, DUSP16, DUSP4, DUSP8, DUT, DYNC1LI1, DYNLT1, DYRK1A, DYSF, ECE1, EDC4, EDEM2, EDN1, EDN2, EDN3, EEPD1, EFCAB12, EFEMP1, EFNA5, EFNB1, EFNB2, EGFL7, EGFR, EGR2, EGR3, EHBP1, EHF, EIF2A, EIF2AK3, EIF2D, EIF3C, EIF4EBP1, ELL2, EML6, ENG, ENKUR, ENO1, ENSA, ENTREP2, EOLA1, EOMES, EPAS1, EPB41, EPG5, EPHA3, EQTN, ERG, ERLIN1, ERRFI1, ETAA1, ETFB, ETS1, ETS2, ETV1, ETV6, EVA1C, EVI5L, EXD3, EXOC2, EXPH5, EYA3, F11, F2, F3, FAF1, FAM110C, FAM120B, FAM131C, FAM169A, FAM178B, FAM180A, FAM184A, FAM20C, FAM3C, FAM47E-STBD1, FANK1, FAR1, FAT1, FAXDC2, FBF1, FBN1, FBP1, FBXO11, FBXO32, FGFBP1, FGFR2, FGFR3, FGFRL1, FGL1, FHAD1, FHL2, FIGN, FJX1, FMN1, FMNL2, FNBP1, FNTB, FOXD4L5, FOXE1, FOXL1, FOXN3, FOXP1, FRMD3, FRMD4A, FRMD8, FRYL, FST, FSTL1, FSTL4, FUT5, FXYD4, FXYD5, FZD7, GADD45A, GADD45B, GALNT10, GALNT15, GALNT18, GALNT2, GALNT5, GAN, GAREM2, GAS2, GAS7, GBA1, GBA2, GBX2, GC, GCGR, GCNT1, GDAP1, GDAP2, GDF7, GDI2, GEM, GFI1, GFPT1, GGA3, GIPC2, GLCE, GLIS2, GLIS3, GLS, GMDS, GML, GNB1, GNPAT, GNRH2, GOLGA6L10, GOLGA7B, GOLGA8F, GOLGA8S, GOLM1, GOLPH3, GP9, GPALPP1, GPBP1, GPCPD1, GPD2, GPR141, GPR142, GPR153, GPR18, GPR37L1, GPR63, GPR78, GRAMD2A, GRAPL, GRHL2, GRIA1, GRK5, GRM4, GTF2I, GTF3C2, GUCY2D, GULP1, H6PD, HAAO, HABP2, HAND2, HBEGF, HCAR3, HDAC4, HDAC5, HDDC2, HDHD3, HECTD2, HELZ, HENMT1, HERC2, HES1, HEY1, HEYL, HGSNAT, HIF1A, HIGD1C, HINT3, HIP1R, HIPK3, HIVEP3, HK1, HK2, HLCS, HMGB1, HMGCS2, HMGN2, HMOX1, HNF1B, HOMER2, HPSE, HRH2, HS1BP3, HS3ST1, HS3ST3A1, HS6ST1, HSPA9, HSPG2, HTR2A, ICE1, ICOS, ICOSLG, ID2, ID3, ID4, IDE, IER5L, IFIT1B, IFIT2, IFT81, IGF1R, IGFBP3, IGFBP5, IGHMBP2, IGSF8, IL12RB2, IL15RA, IL17D, IL18, IL1R2, IL1RAPL1, IL1RN, IL20RA, IL23R, IL24, IL33, IL34, IL36R, IL37, IL6, IL6R, IMPA2, IMPACT, INPP4B, INPP5A, INPP5F, INSIG1, IPCEF1, IPO5, IRAK2, IRF1, IRF2BPL, IRF8, IRS1, IRS2, ITGA11, ITGA2, ITGA5, ITGA6, ITGB5, ITGB6, ITSN2, IVNS1ABP, IYD, JAG1, JAKMIP3, JARID2, JAZF1, JCAD, JMJD1C, JPH2, JPT2, KALRN, KAT2B, KATNAL1, KATNIP, KAZN, KBTBD13, KCMF1, KCND2, KCNE1, KCNE3, KCNG1, KCNIP3, KCNJ15, KCNJ2, KCNJ5, KCNK1, KCNK18, KCNMA1, KCNU1, KCTD14, KDM4B, KIAA0930, KIAA1217, KIAA1328, KIAA1614, KIAA2013, KIF16B, KIF1B, KIF26A, KIF26B, KLF10, KLF13, KLF6, KLHL29, KLHL30, KLHL38, KLHL8, KLK6, KPNA7, KRR1, KRT19, KRT23, KRT3, KRT39, KRT6C, KRT75, KRT79, KRT8, KRT80, KRT82, KSR1, KTI12, LAMC2, LATS2, LCP2, LDAH, LDHAL6B, LDLR, LDLRAD1, LDLRAD3, LENEP, LEPROT, LETM1, LGALS3, LGALS9C, LGR4, LHPP, LHX5, LIFR, LINGO2, LIPG, LIPK, LITAF, LMAN1L, LMTK2, LNPK, LOX, LPIN1, LPIN2, LRCH1, LRCOL1, LRFN2, LRP12, LRP4, LRP6, LRRC17, LRRC34, LRRK1, LSAMP, LSM4, LSR, LTBP1, LY75-CD302, LY86, LYRM1, LYZL1, LYZL2, MAB21L3, MACF1, MACO1, MAD1L1, MAEL, MAF, MAFB, MAGEA9B, MAGI1, MAGOHB, MAN1A2, MAN1C1, MAP3K14, MAP3K7, MAP7, MAPKAP1, MAPKAPK2, MARK2, MAST4, MBL2, MBNL1, MC2R, MCAM, MCEE, MCF2L, MCHR1, MCM5, MCOLN3, MDFIC, MED18, MEF2A, MEF2C, MEF2D, MEIOB, MEIS1, MEIS2, MERTK, MET, METRNL, METTL15, METTL8, MEX3B, MFAP2, MFAP4, MFGE8, MFHAS1, MFSD6, MGARP, MGLL, MICAL2, MICU1, MIIP, MKLN1, MMP13, MMP16, MMP17, MMP27, MMP9, MN1, MOGAT1, MOGAT2, MOK, MPHOSPH6, MPHOSPH8, MPLKIP, MPPE1, MRC2, MRGPRF, MRM1, MRPL14, MRPL19, MRPL21, MRPL33, MRPL45, MRPS10, MRPS24, MRPS25, MRPS28, MRTFA, MSANTD3, MSX1, MSX2, MTA1, MTARC2, MTCL1, MTCL2, MTHFD2L, MTMR11, MTMR12, MTMR2, MTSS1, MTSS2, MTUS1, MUSK, MUTYH, MVB12B, MVP, MX1, MXRA8, MYB, MYH9, MYLK, MYO1B, MYO5A, MYOF, MYT1L, MYZAP, N4BP3, NAA20, NAA25, NABP1, NAMPT, NBPF10, NBPF15, NBPF8, NBPF9, NCEH1, NCF2, NCK2, NCKAP5, NCOA3, NCOA7, NCOR2, NCS1, NDRG1, NDUFAF1, NDUFV2, NECTIN1, NECTIN4, NEDD4, NEMP2, NENF, NETO2, NEURL1B, NFE2, NFIA, NFIB, NFIX, NFXL1, NFYC, NHEJ1, NHSL3, NIBAN1, NID1, NINJ2, NKX6-1, NLRC3, NLRP12, NMUR2, NNMT, NOBOX, NOTCH2, NOVA1, NPAS1, NPAS2, NPEPL1, NPEPPS, NPTN, NR2F2, NR3C1, NR3C2, NR4A1, NR4A2, NRDE2, NRP1, NRP2, NRXN1, NSRP1, NT5C1B, NTN4, NTRK2, NTSR1, NUAK1, NYNRIN, OAT, ODAM, ODC1, OFD1, OMP, OPHN1, OPTC, OR2G6, OR4F29, OR4F6, OR6N2, OSBP2, OSBPL3, OSBPL8, OSCP1, OSR1, OSTF1, OTUD7A, P3H1, P4HA1, PABPC4L, PACSIN2, PALLD, PANK3, PARD3, PARVA, PATJ, PAX2, PAX7, PBOV1, PCBD2, PCDH15, PCDH8, PCDH9, PCDHB1, PCGF3, PCNX1, PCSK5, PDE11A, PDE4B, PDE4D, PDE5A, PDE8A, PDE9A, PDIA4, PDK4, PDLIM1, PDLIM3, PDPN, PDZRN3, PEBP4, PERM1, PERP, PGAM5, PGAP4, PGBD5, PGF, PGLYRP3, PGM1, PGRMC2, PHACTR2, PHACTR3, PHACTR4, PHF13, PHLDA1, PHLDA3, PHLDB1, PHLPP1, PHRF1, PID1, PIGU, PIK3R5, PINK1, PKDCC, PKDREJ, PKIG, PKN2, PLA2G2E, PLA2G3, PLA2G4D, PLA2G4E, PLA2G6, PLAT, PLB1, PLBD1, PLD1, PLEKHA2, PLEKHA6, PLEKHA7, PLEKHG1, PLIN3, PLOD2, PLPP1, PLPP2, PLPP3, PLPP4, PLSCR2, PLXDC2, PLXNA1, PLXNA2, PMEPA1, PMFBP1, PMP22, POLR1D, POLR3H, POU5F1B, PPARD, PPARGC1B, PPFIBP1, PPIF, PPL, PPP2R2A, PPP2R2C, PPP2R5E, PPP3CA, PPP4R3B, PPP6R3, PPTC7, PRAMEF9, PRDM1, PRDM11, PRDM2, PRDM5, PREP, PRICKLE2, PRIMA1, PRKCA, PRKCH, PRKCI, PRKCSH, PRLR, PRMT2, PRMT2IP, PRNP, PROK2, PROM1, PROS1, PROSER2, PROZ, PRP4K, PRR16, PRR18, PRR5, PRRC2C, PRSS12, PRUNE2, PSCA, PSEN1, PSMD12, PSME3IP1, PSME4, PSMG1, PSMG4, PTGFRN, PTGIS, PTGR3, PTHLH, PTK2, PTK7, PTP4A1, PTP4A3, PTPN1, PTPRJ, PTPRK, PUM1, PXDNL, QTMAN, RAB10, RAB11FIP1, RAB18, RAB22A, RAB24, RAB27B, RAB31, RAB3GAP2, RAB3IL1, RAB4A, RAD18, RAD54L, RAG2, RAI1, RAI14, RALBP1, RALGPS1, RAMP1, RAP2B, RAPGEF1, RAPGEF2, RAPGEF5, RASAL2, RASGEF1B, RASL12, RASSF3, RBAK-RBAKDN, RBBP8, RBBP8NL, RBM38, RBM47, RBMS3, RBPJ, RBPMS, RBPMS2, RCAN1, RCC1, RDX, REEP3, RELCH, RELL1, RESF1, RETREG3, RFC3, RFFL, RFPL4B, RFT1, RFTN2, RFX7, RGPD3, RGS3, RGS7, RHBDD2, RHOB, RHOF, RIN2, RIOK1, RIPK2, RIPOR2, RMI2, RMND5A, RNASE2, RNF103-CHMP3, RNF115, RNF144A, RNF144B, RNF145, RNF150, RNF217, RNF223, RNF7, RNGTT, ROBO1, ROR1, ROR2, RPL27, RPL29, RPL37A, RPSA2, RPTN, RPTOR, RREB1, RRP12, RRP15, RRP1B, RSPH6A, RTKN2, RTN4, RUBCNL, RUNX1, RUNX2, RUVBL1, RWDD2B, RXRA, S100A12, S100A8, S1PR3, SACK1G, SAMD13, SASH1, SATB2, SBNO2, SCAMP1, SCAP, SCARB1, SCARB2, SCCPDH, SCGB1A1, SCN9A, SCOC, SCUBE3, SCYL2, SDC3, SDCCAG8, SDK1, SDR9C7, SEC22B, SEC63, SELENOF, SEMA3C, SEMA4A, SEMA4B, SEMA4D, SEMA4F, SEMA6C, SEMA6D, SENP8, SEPSECS, SEPTIN4, SEPTIN9, SERBP1, SERPINA6, SERTAD2, SESN1, SESN2, SESN3, SETD4, SFMBT2, SFXN5, SGK1, SH2D6, SH3BP4, SH3D19, SH3GLB1, SH3PXD2A, SH3PXD2B, SH3RF1, SH3RF2, SH3TC2, SHB, SHH, SHISA3, SHLD1, SIAH2, SIAH3, SIDT1, SIK1, SIL1, SIM1, SIPA1L2, SIRPA, SKAP2, SKOR1, SLA, SLA2, SLC12A6, SLC12A7, SLC12A8, SLC13A2, SLC13A5, SLC15A1, SLC16A3, SLC20A1, SLC20A2, SLC22A16, SLC22A2, SLC22A23, SLC25A33, SLC25A51, SLC26A2, SLC26A8, SLC26A9, SLC28A3, SLC2A1, SLC2A12, SLC2A5, SLC30A1, SLC30A6, SLC34A2, SLC37A3, SLC38A1, SLC38A11, SLC38A4, SLC40A1, SLC44A1, SLC44A3, SLC45A1, SLC5A1, SLC5A11, SLC66A1, SLC66A3, SLC6A1, SLC7A1, SLC9A4, SLC9D1, SLTM, SLX4IP, SMAD1, SMAD2, SMAD6, SMARCAD1, SMCO2, SMIM20, SMIM35, SMOC1, SMOX, SMPDL3A, SMU1, SMYD2, SMYD3, SMYD4, SNAI2, SNAPC5, SNAPIN, SNED1, SNRPF, SNX18, SNX30, SNX5, SOCS3, SOD2, SORBS1, SORL1, SOWAHA, SOX5, SOX6, SOX7, SPACA5, SPAG17, SPARC, SPATA13, SPATS2L, SPDYE1, SPG11, SPIDR, SPIN4, SPINK14, SPINT3, SPMIP3, SPPL2A, SPRED1, SPRED2, SPRR2F, SPRY1, SPSB1, SPTBN4, SPTSSB, SQLE, SREBF2, SRGAP2, SRP9, SRPK2, SRSF5, SSBP3, SSC4D, SSTR4, ST3GAL4, ST3GAL5, ST6GAL2, ST8SIA4, STAG1, STAM2, STARD13, STARD5, STEAP1B, STEAP3, STEAP4, STK17A, STK3, STK32C, STK33, STMN1, STRN, STX11, SUCO, SUGCT, SULF2, SULT1B1, SUPT4H1, SUPT7L, SUSD1, SUZ12, SVIL, SYF2, SYN1, SYN3, SYNC, SYNE2, SYT7, SYT8, TAAR2, TAC4, TACC1, TACC2, TACSTD2, TADA2A, TAFA5, TALDO1, TANC1, TANK, TARS2, TATDN2, TBC1D13, TBC1D22A, TBC1D31, TBL1XR1, TBX15, TBX4, TBX5, TCF21, TCF7L2, TEAD1, TECPR2, TENM2, TERF1, TESC, TESMIN, TEX15, TEX19, TEX46, TFAP2C, TFCP2L1, TGFA, TGM3, TGOLN2, THBS2, THEM5, THSD1, THSD4, TIGD3, TIMP2, TJP2, TLE1, TLE3, TLE4, TLR5, TM4SF1, TM9SF3, TMC1, TMCC3, TMED10, TMED3, TMEM106C, TMEM131L, TMEM158, TMEM17, TMEM18, TMEM200B, TMEM215, TMEM216, TMEM217, TMEM222, TMEM240, TMEM252, TMEM45A, TMEM72, TMEM91, TMOD3, TMPRSS11A, TMPRSS11D, TMPRSS11E, TMPRSS12, TMPRSS2, TMTC2, TNC, TNFAIP2, TNFRSF11A, TNFRSF19, TNFSF10, TNFSF18, TNFSF8, TNRC18, TNS3, TOGARAM2, TOR4A, TP53RK, TPCN1, TPM1, TPTE, TRAF3IP2, TRAF6, TRAK1, TRAM1L1, TRAPPC3, TRAPPC9, TREML2, TRERF1, TRIB2, TRIM29, TRIM32, TRIM40, TRIM69, TRIM8, TRIO, TRPM5, TRRAP, TSC22D3, TSHZ2, TSPAN14, TSPAN18, TSPEAR, TSPO, TSTD2, TTBK2, TTC13, TTC28, TTC29, TTC39C, TTC5, TTC7A, TTC7B, TTLL2, TTLL5, TUBA3C, TUBG2, TWIST1, TXN2, TXNDC2, TXNRD1, UAP1, UAP1L1, UBE2Q2, UBE2W, UBE4B, UGCG, UGT1A6, UNC5A, UPK2, UQCC1, UQCRHL, USH1G, USP6NL, VAPA, VASH1, VASN, VAV2, VAV3, VDAC2, VEGFA, VGLL2, VGLL4, VIT, VPS37C, VRK2, VSTM4, VSTM5, VWA3B, WASF2, WDR25, WNT4, WNT7A, XBP1, XCL1, XCL2, XPNPEP1, XPR1, XRCC2, XTBD1, YAP1, YPEL2, YTHDC1, YWHAB, YWHAQ, YWHAZ, ZAN, ZBTB20, ZBTB38, ZBTB40, ZBTB43, ZBTB7C, ZCCHC14, ZCCHC24, ZDHHC17, ZFAND5, ZFP36L1, ZFP64, ZFYVE9, ZKSCAN1, ZMIZ1, ZMIZ2, ZMYND8, ZNF107, ZNF114, ZNF133, ZNF311, ZNF362, ZNF385B, ZNF385D, ZNF396, ZNF423, ZNF438, ZNF469, ZNF496, ZNF518A, ZNF532, ZNF774, ZNF780A, ZNF92, ZNRF4, ZP4, ZSWIM6
